Source: Rummagene, which extracts columns of genes from supplementary tables. Genes are given as human symbols even where the study used another organism, and not in the table's order.

Genes (1884): A1CF AAK1 AARS1 ABCB1 ABCC8 ABCF1 ABCG1 ABHD10 ABHD12 ABHD14B ABHD15 ABHD3 ABLIM1 ABR ABRACL ABTB3 ACACA ACADSB ACADVL ACAT1 ACAT2 ACBD5 ACP2 ACSL1 ACTB ACTG1 ACTN1 ACTR1A ACTR3 ACTR8 ADCY6 ADCYAP1 ADGRG2 ADGRG5 ADH5 ADK ADRA2A AFDN AFF4 AGFG2 AGO2 AGT AHCYL1 AIFM1 AK3 AKAP12 AKAP13 AKAP8L AKT3 ALCAM ALDH1A1 ALDH2 ALDOC ALG13 ALOX5 AMDHD2 AMZ2 ANAPC13 ANAPC16 ANAPC5 ANG ANK2 ANKRA2 ANKRD54 ANXA11 ANXA2 ANXA4 ANXA6 AOX1 AP1G2 AP1S2 AP3B1 AP3D1 AP5M1 APBB3 APH1B APLP1 APMAP APOH APOL2 AQP3 ARB2A ARF3 ARFGEF3 ARFIP2 ARG2 ARHGAP1 ARHGEF12 ARHGEF28 ARL14EP ARL6IP1 ARL6IP5 ARL8B ARMCX2 ARMCX5 ARNT2 ARPC1B ARPC2 ARPC3 ARRDC3 ARRDC4 ARV1 ARX ASB9 ASCC1 ASNS ASNSD1 ASPH ASS1 ASXL3 ATAD1 ATF3 ATF6 ATG14 ATG4A ATG7 ATL3 ATP1B3 ATP2A2 ATP2B1 ATP2B4 ATP5F1E ATP5ME ATP5MJ ATP5MK ATP5PB ATP6V0B ATP6V0D1 ATP6V1B2 ATP6V1C1 ATP6V1F ATP6V1H ATP9A ATRNL1 ATRX ATXN7L3B AURKAIP1 B2M B3GNT9 B9D1 BACE1 BACE2 BAG3 BAIAP2 BAP1 BBS2 BCAR3 BCKDK BET1 BEX3 BHLHE40 BID BIRC6 BIVM BLMH BLVRA BMERB1 BMI1 BMP5 BNIP3 BNIP3L BPIFC BRD7 BRI3BP BRK1 BROX BRWD1 BSG BTD BTF3L4 BTG2 BTG3 BZW1 C11orf58 C11orf71 C12orf75 C14orf132 C15orf61 C1D C1QL1 C1orf21 C1orf210 C21orf58 C21orf91 C22orf42 C2orf68 C5orf22 C6orf62 C6orf89 CACNA1A CACNB2 CACUL1 CADM1 CALCB CALCOCO2 CALM1 CALM3 CALY CAMK2G CANX CAPN13 CAPNS1 CAPZB CARS1 CARS2 CASR CAT CBFB CBR1 CBR4 CBX5 CBX6 CCDC150 CCDC47 CCDC50 CCDC59 CCDC74B CCDC86 CCDC88C CCDC90B CCM2 CCNC CCND1 CCNG1 CCNL1 CCNL2 CCR8 CCSAP CCT2 CCT4 CCT5 CCT6A CD164 CD24 CD320 CD36 CD44 CD46 CD47 CD59 CD63 CD81 CD82 CD99 CD99L2 CDC34 CDC42 CDC42SE1 CDC5L CDH1 CDH18 CDK10 CDK5R1 CDK5RAP1 CDKN1A CDO1 CDS1 CDV3 CEACAM1 CEBPZ CEBPZOS CENPT CEP126 CEP41 CEP85 CEPT1 CERK CFC1 CFDP1 CFL1 CFL2 CHAC1 CHCHD2 CHD7 CHD9 CHGA CHKA CHLSN CHMP1A CHMP2A CHN1 CHST9 CIAPIN1 CIB1 CIBAR1 CIRBP CIROZ CLDN4 CLGN CLIC1 CLINT1 CLIP1 CLIP4 CLNS1A CLOCK CLPTM1 CLPTM1L CLSTN2 CLTC CLTRN CLU CMTM6 CNBP CNDP2 CNIH3 CNKSR3 CNN3 CNNM1 CNNM3 CNOT7 CNOT8 CNP CNPY2 CNRIP1 CNTN1 COA4 COA5 COBL COL27A1 COMTD1 COPB1 COPE COPS8 COQ3 COQ8A COQ9 CORO7 COTL1 COX6A1 COX6B1 COX8A COXFA4L3 CPE CPEB4 CPNE4 CPNE8 CPPED1 CPQ CRAT CREB3L2 CRH CRIP2 CRKL CRY1 CRYBA2 CSE1L CSGALNACT1 CSRP1 CTDSPL CTNNA1 CTNNAL1 CTNND1 CTNND2 CTSB CTSD CUL1 CUL2 CXADR CXXC5 CYB561 CYB5R1 CYB5R3 CYC1 CYCS CYFIP2 CYP27A1 CYP2U1 CYP3A5 CYP4F3 CYRIB CYSTM1 CYYR1 DACH1 DACH2 DAP DAPK1 DAPK2 DBI DCAF1 DCAF16 DCAF5 DCBLD1 DCK DCPH1 DCTN2 DCUN1D4 DDAH1 DDB1 DDIT3 DDIT4 DDX1 DDX17 DDX39A DDX3Y DDX41 DEAF1 DECR1 DEK DEPP1 DFFA DHRS7 DHX16 DHX32 DIAPH1 DIAPH2 DIP2B DLG2 DLK1 DMD DMKN DMRTA1 DNAAF2 DNAH5 DNAJA2 DNAJB1 DNAJB4 DNAJB9 DNAJC1 DNAJC12 DNAJC22 DNAJC3 DNASE2 DNER DNPH1 DOCK1 DOK4 DOP1B DPH7 DPM2 DPP4 DPP6 DPP7 DPYSL2 DR1 DSC2 DSG2 DSP DTX3L DUSP11 DUSP16 DUSP26 DUSP3 DUSP4 DUT DYNC1LI1 DYNC2I2 DYNLRB1 DYNLT3 EAF1 EBAG9 EBP ECHDC2 ECSIT EDARADD EDF1 EDN3 EEF2 EFHD2 EFNA1 EFNA5 EFR3B EGFL7 EGR1 EHBP1 EHHADH EIF1 EIF1AY EIF2A EIF2AK1 EIF2AK2 EIF2B1 EIF2B4 EIF3E EIF3H EIF3I EIF3L EIF3M EIF4A2 EIF4B EIF5A ELAVL4 ELF3 ELL2 ELMO1 ELMO2 ELOA ELOVL1 ELP4 EMC10 EML5 ENDOD1 ENO1 ENO2 ENOSF1 ENPP1 ENPP5 ENTPD3 ENTPD6 EPAS1 EPCAM EPDR1 EPHX2 EPRS1 EPS8L2 ERBB3 ERGIC2 ERGIC3 ERICH5 ERLEC1 ERO1B ETFB ETFDH ETNK1 EXOC2 EXOC7 EXOSC6 EXPH5 EZR F10 F2RL1 FABP5 FAHD1 FAIM FAM110B FAM131C FAM135B FAM162A FAM167A FAM171B FAM177A1 FAM229B FAM3B FAM50A FANCF FANCL FAP FAU FBP1 FBXO21 FBXO3 FBXO7 FBXW5 FCGRT FDPS FEV FFAR1 FFAR4 FGF12 FGFR1 FGFR4 FIBP FICD FKBP1B FLNB FLOT2 FMN1 FMR1 FNBP1L FNDC3A FNIP1 FNTB FOSB FOSL2 FSTL5 FTH1 FTL FUBP3 FUCA2 FXYD3 FXYD5 FXYD6 FYTTD1 G2E3 G3BP1 G3BP2 G6PC2 G6PC3 GABARAP GAD2 GADD45A GADD45B GADD45G GALE GALNT13 GAPDH GATA6 GC GCC2 GCG GCH1 GDAP1 GDF15 GDI2 GEM GET1 GFM2 GFPT1 GGA2 GGCT GGPS1 GHITM GK GLB1 GLMP GLO1 GLRB GLRX GLS GLT8D2 GLUL GLYCTK GMFB GMPPB GMPS GNAI1 GNAS GNAZ GNB2 GNB5 GNG5 GNPDA2 GOLGA3 GOLM1 GOLT1B GORASP2 GOT1 GPAA1 GPBP1L1 GPC6 GPD1 GPER1 GPM6A GPNMB GPR119 GPS1 GPSM1 GPT2 GPX1 GPX3 GRAMD2B GRB14 GRHL1 GRIA2 GRIA3 GRIA4 GRN GSN GSTA1 GSTA4 GSTM3 GSTO1 GSTP1 GTF3C1 GTPBP4 GUSB GYG1 H1-2 H2AC6 H2AJ H2AZ1 H2BC21 HABP4 HACD1 HACD3 HADH HADHA HAUS3 HDAC9 HDDC2 HDLBP HEBP1 HEMK2 HENMT1 HERC1 HERPUD1 HEXB HEY1 HGD HHATL HIGD1A HIGD2A HIRIP3 HIVEP3 HLA-A HLA-B HLA-C HLA-E HLTF HMGB1 HMGB3 HMGCS1 HMGCS2 HMGN2 HMGN3 HMOX1 HMOX2 HNRNPA2B1 HNRNPA3 HNRNPM HOMER2 HOOK2 HOPX HP1BP3 HPS1 HS3ST3B1 HS6ST3 HSD17B10 HSD17B12 HSD17B4 HSP90AA1 HSPA13 HSPA14 HSPA5 HSPA8 HSPA9 HSPB1 HTATSF1 HUS1 IAPP IARS2 ICA1 ID1 ID3 ID4 IDNK IDS IFI6 IFIH1 IFIT1 IFRD1 IFT25 IGF1R IGF2 IGFBP2 IGFBP7 IGSF1 IK IL17RB IL20RA IL6R ILF3 IMPA1 IMPA2 IMPDH2 INA INHBA INS INSIG1 INTS10 IRAK1 IRF6 IRX2 ISL1 ISOC1 ITGB1 ITGB8 ITPK1 ITPR1 ITPR3 IVNS1ABP JKAMP KANSL2 KATNAL1 KATNBL1 KCNA5 KCNE4 KCNH6 KCNIP1 KCNJ11 KCNJ2 KCNJ3 KCNJ6 KCNK17 KCNK3 KCNMB2 KCNQ2 KCTD12 KCTD14 KDELR2 KDSR KHDRBS3 KIAA1217 KIAA1671 KIF12 KIF1A KIF21A KIF3C KIF9 KIFAP3 KIFBP KLB KLF6 KLHL12 KLHL18 KLHL2 KLHL24 KLHL41 KLHL42 KLHL7 KMT2A KPNA2 KPNA6 KPNB1 KRT18 KRT19 KRT8 LACTB2 LAMB1 LAMP1 LAMP2 LAMTOR4 LAMTOR5 LAPTM4A LAPTM4B LARP4B LARP7 LASP1 LAT2 LBH LBR LCLAT1 LCMT2 LDB2 LDHA LDHB LDLRAD3 LDLRAD4 LETMD1 LGALS8 LGMN LIMA1 LLGL2 LMCD1 LMF2 LMNA LNPK LOXL4 LPGAT1 LPIN3 LPP LRATD1 LRPAP1 LRRC1 LRRC23 LRRC40 LRRC42 LRRFIP1 LTBR LTV1 LUZP1 LYPLA2 LYRM7 M6PR MACC1 MAFB MAGED1 MAGIX MALSU1 MAN1A1 MAN1A2 MAN1B1 MAN2A1 MAOB MAP1A MAP1B MAP2 MAP2K3 MAP3K9 MAP4K5 MAP6 MAPK10 MAPK1IP1L MAPKAPK3 MAPRE1 MAPRE2 MARCHF6 MARCKS MARCKSL1 MARK1 MARVELD3 MATN2 MBD3 MBOAT2 MBOAT4 MCC MCFD2 MCMBP MCOLN3 MCU MCUB MDFIC MDH2 MDK ME1 ME3 MED21 MED9 MEIS1 MEIS2 METAP2 METTL17 METTL3 MGAT4A MGAT4B MIA3 MICOS10 MICU2 MIEF1 MIEN1 MIER1 MIF MINPP1 MIOS MLIP MLLT11 MMAB MMUT MOB1B MOV10 MPC2 MPDU1 MPHOSPH8 MPP1 MRAP2 MRC1 MROH1 MRPL3 MRPL42 MRPS10 MRPS18C MRPS27 MRPS34 MSANTD4 MSI2 MSN MT-CO1 MT-CO3 MT-CYB MT-ND1 MT-ND3 MT-ND4 MT1F MT1G MT1X MT2A MTCL1 MTHFD2 MTHFD2L MTO1 MTUS2 MTX2 MUC13 MYADM MYC MYDGF MYH10 MYL6 MYO10 MYRF NAA15 NAA20 NAA35 NAAA NADSYN1 NAE1 NAMPT NAP1L1 NAPB NAXD NBDY NBEAL2 NCK1 NCOA3 NCOA4 NDRG3 NDRG4 NDUFA1 NDUFA13 NDUFA5 NDUFAF8 NDUFB10 NDUFB2 NDUFB3 NDUFS5 NDUFS6 NDUFS8 NEDD9 NEFM NEMF NEO1 NEURL1 NEUROD1 NF2 NFASC NFKB1 NFKBIA NFU1 NFYB NGRN NHERF1 NIF3L1 NIN NINJ1 NKX6-1 NLRP1 NME4 NOP10 NOP16 NOP53 NPC1L1 NPDC1 NPHP4 NPNT NPTN NPTX2 NPY NQO1 NR1D2 NR4A1 NR4A2 NR4A3 NRIP1 NRP1 NSD1 NSFL1C NSL1 NT5C3A NT5DC3 NTAQ1 NTPCR NUCB2 NUCKS1 NUDC NUDT14 NUDT5 NUDT9 NUMB NUP214 NUTF2 OCIAD1 OCIAD2 OCRL ODC1 ODF2L ODR4 OFD1 OGT OLIG1 OMA1 ORAI2 ORMDL2 OSBPL6 OSBPL8 OSBPL9 OSER1 OST4 OSTC OTUB1 OTULINL OXSM P2RX4 P2RY1 P3H1 P3H4 P4HA1 P4HA2 P4HB P4HTM PABIR1 PAFAH1B1 PAIP1 PAK3 PALLD PALM2AKAP2 PANK3 PAPOLA PAPPA2 PAPSS2 PARK7 PARP14 PARVA PBX3 PCDH17 PCDH7 PCDH9 PCMTD1 PCSK1 PCSK2 PDCD4 PDCD6 PDCD6IP PDE10A PDE3B PDE8A PDE8B PDIA3 PDIA4 PDIA6 PDK3 PDK4 PDLIM1 PDRG1 PDS5A PDX1 PDXDC1 PDZK1 PEBP1 PEF1 PEG10 PEG3 PEMT PER1 PER2 PER3 PERP PEX2 PEX3 PEX5L PFKFB2 PFKP PFN1 PFN2 PGAP4 PGAP6 PGM2 PGM3 PGRMC2 PHACTR4 PHKA2 PHLDB2 PHPT1 PHYKPL PIAS1 PIAS3 PIGO PIGT PIGU PIM3 PIN1 PIP4P2 PIPOX PIR PJA1 PJA2 PKIB PKM PLA1A PLCB4 PLCE1 PLEKHG3 PLEKHM2 PLIN2 PLIN3 PLK2 PLOD3 PLP2 PLPP6 PLPPR1 PLPPR2 PLS1 PLSCR4 PLXDC2 PLXNB1 PMM1 PMPCA PMVK PNPT1 POLR2E POLR3A POMT1 POMT2 PON3 POP5 POPDC3 POR POU6F2 PPCS PPFIA1 PPIA PPIB PPID PPIF PPM1G PPM1H PPM1K PPP1CB PPP1R12A PPP1R14C PPP1R15A PPP1R1A PPP1R3C PPP2CB PPP2R1A PPP2R2B PPP2R5B PPP4R1 PPP4R3B PPP6R2 PPY PRCP PRDX1 PRDX2 PRELID1 PRKACB PRKAG2 PRKAR2B PRKCA PRKCE PRKD1 PRKRA PRLR PRMT2 PRNP PROCR PRPF8 PRPS2 PRSS23 PRSS3 PRUNE2 PSAP PSAT1 PSMA3 PSMA7 PSMB6 PSMD1 PSMD11 PSMD6 PSMD8 PSME2 PSME4 PTGER4 PTGR2 PTK2 PTP4A1 PTP4A2 PTP4A3 PTPN4 PTPRM PTPRN2 PTPRS PTPRT PTPRU PVR PYGB PYROXD1 PYROXD2 QDPR QPCT QSOX1 R3HDM4 RAB11A RAB11FIP5 RAB15 RAB18 RAB1A RAB29 RAB2A RAB39B RAB3B RAB3C RAB3GAP2 RAB4A RAB6A RABAC1 RABEP1 RAC1 RAD1 RAI14 RALY RANGAP1 RAP1A RAP1B RAP1GAP RAP1GDS1 RAP2B RARS2 RASD1 RASGEF1B RASSF6 RAVER2 RBBP4 RBBP8 RBM10 RBM18 RBM28 RBM3 RBM33 RBM39 RBM47 RBM48 RBM4B RBM8A RBP4 RBSN RBX1 RCBTB2 RCN2 RDH14 RDX REEP3 REEP4 REEP5 REG4 REPIN1 REPS1 REPS2 RETREG1 RETREG2 RETREG3 RFC1 RFX6 RGL1 RGS16 RGS4 RHOA RHOB RHOC RHPN1 RIIAD1 RIMBP2 RIMKLA RIMOC1 RIMS2 RIOK2 RIOX2 RMND5A RNASEH1 RNF114 RNF13 RNF130 RNF14 RNF144A RNF146 RNF185 RNF187 RNF2 RNF38 RNF6 RNH1 RO60 ROCK1 ROGDI ROMO1 RORA RPL10 RPL14 RPL15 RPL23 RPL24 RPL3 RPL31 RPL32 RPL34 RPL4 RPL5 RPL7 RPS12 RPS14 RPS18 RPS23 RPS25 RPS27 RPS27L RPS3 RPS3A RPS4Y1 RPS6 RPS6KA3 RRBP1 RRP36 RSAD2 RSL24D1 RTCA RTN1 RUVBL2 RWDD2B RXRG S100A10 S100A11 S100A6 SACK1F SACM1L SAMD11 SAMD4A SAMD5 SAR1A SARAF SAT1 SAT2 SAYSD1 SBDS SC5D SCAMP2 SCAND1 SCARB2 SCD5 SCG2 SCG3 SCG5 SCGB2A1 SCGN SCIN SCN3B SCOC SCP2 SCRN1 SDAD1 SDCBP SDHA SDK1 SEC11C SEC23B SEC24D SEC63 SEL1L3 SELENBP1 SELENOS SELENOW SEMA3E SENP6 SERF2 SERINC1 SERINC5 SERP1 SERPINA1 SERPINA10 SERPINB1 SERPINB6 SERPINE2 SERPINI1 SERTM1 SESN1 SESN3 SESTD1 SETX SEZ6L2 SF3B1 SF3B2 SFT2D1 SGIP1 SGMS1 SGSM3 SGTA SH3BGRL SH3BGRL3 SH3KBP1 SH3PXD2A SH3RF1 SHISA5 SHISAL2B SIAH1 SINHCAF SIPA1L2 SIX2 SKIC3 SKIL SLC12A8 SLC16A9 SLC1A4 SLC20A2 SLC22A17 SLC23A2 SLC25A14 SLC25A33 SLC25A5 SLC26A2 SLC29A1 SLC29A4 SLC2A12 SLC2A2 SLC30A4 SLC30A7 SLC30A9 SLC33A2 SLC35A4 SLC35A5 SLC35B2 SLC35D1 SLC35D3 SLC37A4 SLC38A4 SLC39A14 SLC39A6 SLC39A7 SLC39A8 SLC39A9 SLC3A2 SLC40A1 SLC41A2 SLC44A1 SLC44A3 SLC4A10 SLC5A1 SLC6A19 SLC6A4 SLC6A6 SLC7A1 SLC7A14 SLC7A2 SLC7A5 SLC7A8 SLC8A1 SLC9D1 SLCO3A1 SLIT1 SLMAP SMAD9 SMARCA1 SMARCA2 SMARCA4 SMC1A SMC4 SMCO4 SMDT1 SMIM14 SMIM22 SMIM24 SMIM5 SMOC1 SMPD2 SMUG1 SNED1 SNRNP200 SNRNP40 SNRPB SNRPD2 SNRPG SNRPN SNTG1 SNX16 SNX19 SNX27 SOCS2 SOD2 SORBS1 SORBS2 SORL1 SORT1 SOX4 SP3 SPATS2L SPCS2 SPECC1 SPG7 SPIN1 SPINT2 SPOCK3 SPOUT1 SPP1 SPR SPRYD3 SPTSSB SQOR SRD5A1 SRGAP2 SRI SRP72 SRSF11 SRSF8 SSB SSBP4 SSNA1 SSR3 SSX2IP ST13 ST3GAL1 ST8SIA5 STARD10 STARD3 STARD3NL STIP1 STK25 STK32A STK32B STMN1 STMN2 STOML2 STON2 STX12 STX1A STX3 STXBP1 STXBP6 SUMF1 SUPT6H SUPT7L SURF4 SUSD4 SYBU SYDE2 SYNDIG1 SYNE2 SYNJ2BP SYNM SYPL1 SYT11 SYT13 SYT14 TAB2 TACC1 TACC2 TAF7 TAF9 TAF9B TAGLN2 TAGLN3 TAP1 TAPBP TAPT1 TARS1 TASOR TATDN1 TBC1D22A TBC1D9B TBCB TBCCD1 TBK1 TBL1XR1 TCAIM TCEA1 TCERG1L TCN2 TCTA TDP2 TEAD1 TENT5A TERF2IP TEX30 TFB2M TFF3 TFRC TGOLN2 THAP11 THAP5 THBD THOP1 THYN1 TIAM1 TIMCC TIMM21 TJP1 TJP2 TKT TLCD4 TLE5 TLK1 TM2D2 TM4SF1 TM4SF4 TM9SF2 TMBIM1 TMCC1 TMED10 TMED6 TMED8 TMEM106B TMEM106C TMEM116 TMEM120A TMEM123 TMEM125 TMEM131 TMEM147 TMEM14A TMEM14B TMEM164 TMEM176A TMEM176B TMEM178B TMEM181 TMEM208 TMEM230 TMEM236 TMEM258 TMEM267 TMEM33 TMEM37 TMEM39A TMEM45B TMEM54 TMEM86B TMEM9B TMOD1 TMPO TMPRSS2 TMSB10 TMSB4X TMX1 TNFRSF11A TNFRSF19 TNFRSF21 TNFSF10 TNKS TNKS2 TNS1 TOB1 TOMM20 TOMM34 TOMM70 TOP2B TOX TP53I13 TPD52L1 TPI1 TPM4 TPP1 TPPP3 TPRA1 TPST1 TRA2B TRAM1 TRAPPC11 TRAPPC4 TRIM2 TRIM27 TRIP12 TRMT112 TRMT61B TRNP1 TRPM3 TRPM7 TSC22D3 TSEN15 TSEN34 TSHZ3 TSPAN1 TSPAN12 TSPAN13 TSPAN14 TSPAN15 TSPAN33 TSPAN7 TSPYL1 TSTD1 TTC3 TTC39A TTC39B TTC39C TTC5 TTC7B TTC8 TTC9C TTLL12 TTLL7 TTN TTR TUBA1A TUBA1B TUBA4A TUBB TUBB2A TUBB4B TUFM TULP4 TVP23B TWF1 TXNDC11 TXNIP TXNL1 TXNRD1 TYSND1 UAP1 UBA5 UBA52 UBC UBE2A UBE2D1 UBE2G1 UBE3C UBL3 UBQLN2 UBR5 UBXN1 UBXN4 UCHL1 UCHL5 UCP2 UFC1 UGGT1 UMAD1 UNC50 UNC5B UNC5D UPB1 UQCC2 UQCR10 UQCRC1 UQCRQ URGCP UROS USH1C USO1 USP11 USP12 USP22 USP24 USP25 USP3 UTP18 UTP4 VAC14 VAMP2 VAMP8 VAPA VAT1L VBP1 VCF1 VGF VIL1 VIM VKORC1 VMP1 VPS11 VPS13A VPS25 VPS35 VPS35L VPS39 VPS4B VRK3 VSNL1 VSTM2A VWA5A VWA5B2 WARS1 WASF2 WBP2 WDFY1 WDR13 WDR45 WDR83OS WDR89 WEE1 WFS1 WIPF3 WLS WNT4 WSB1 WSB2 WSCD2 WWC1 XBP1 XPO4 XPO6 XTBD1 YBX1 YIPF4 YIPF5 YPEL2 YTHDF1 YTHDF3 YWHAH YWHAQ YY1 ZBTB11 ZBTB17 ZBTB20 ZC3H15 ZC3H3 ZDHHC2 ZDHHC21 ZDHHC24 ZFAND6 ZFP36 ZFP62 ZFTRAF1 ZKSCAN1 ZKSCAN5 ZNF181 ZNF207 ZNF26 ZNF266 ZNF331 ZNF451 ZNF491 ZNF561 ZNF638 ZNF765 ZNF84 ZNF880 ZNF91 ZNG1B ZSCAN26 ZUP1
Column: 42003_2022_3209_MOESM4_ESM.xlsx-Supplementary_Data_File_1-Supplementary_Data_File_1_Cluster_1-_vs_Cluster_7_β-cell_comparison_in_both_health_and_T2D
Caption: To elucidate how HIF**1**  Supplementary Data 1

Paper: PMC8941137 (part 2 of 2)
